Gene lists read by software from the paper's tables and supplementary files (Rummagene). Names were converted to human gene symbols, whatever the organism studied; row order is not kept.

Genes (19): CCL2 CD163 CD19 CD2 CD3D CD3E CD68 CD79A CD86 CD8A CD8B CEACAM8 CSF1R IL10 IRF5 ITGAM MS4A4A PTGS2 VSIG4
Column: fmolb-10-1163977.nxml--Gene_markers; Table4.DOCX-0-Gene_markers
Caption: markers (CD8A, CD8B), monocyte gene markers (CD86, CSF1R) and neutrophil gene markers (MS4A4A, ITGAM) (**Table 4**)  Correlation analysis between RECK and gene markers of immune cells in TIMERCCL2CD68IL10IRF5PTGS2CD163VSIG4CD19CD79ACD3DCD3ECD2CD8ACD8BCD86CSF1RMS4A4ACEACAM8ITGAM

Paper: PMC10226425
